Paper: PMC12866342
Source: Rummagene, which extracts columns of genes from supplementary tables. Genes are given as human symbols even where the study used another organism, and not in the table's order.

Column: 13036_2025_Article_619.nxml-Table_2-Symbol
Genes (11): MYG1, CDC42BPG, DAZAP1, REPS1, RGS7BP, PTGR2, EIF3K, TXNDC5, SLC25A51, SRSF10, KRT13

Column: 13036_2025_Article_619.nxml-Table_3-Symbol
Genes (11): MYG1, TSFM, REPS1, ACTBL2, NT5C2, REM2, SRSF10, CDC42BPG, NDUFS4, KRT13, MAPK8IP3
